Gene lists read by software from the paper's tables and supplementary files (Rummagene). Names were converted to human gene symbols, whatever the organism studied; row order is not kept.

Genes (5): GIP SST GAST LEP CCK
Column: life-14-00010.nxml-Table_1-Secreted_Hormones

Paper: PMC10817473
